Source: Rummagene, which extracts columns of genes from supplementary tables. Genes are given as human symbols even where the study used another organism, and not in the table's order.

Genes (183): SRGAP2 C1orf21 C1RL COPS7B SPRED1 CABP7 YBX2 PAG1 RPS6KA3 STX3 MTSS2 CACNG8 GLIPR2 ATG13 TP53I11 TIMP3 SEMA3G DIAPH1 MLEC SRCIN1 PRSS8 PRR14L NNAT TGFB3 NKX3-2 CYTH3 ABHD4 SOX17 NIPBL OCEL1 AJAP1 IGFN1 ELN TMEM242 RIMS4 PHC2 NAV1 MMP24 CORO2B CDC25A PARVA PKNOX2 EHF MLLT6 BBC3 FBXO41 SMYD1 ALG8 PDPK1 MYO10 MEF2A SH2D4B UNC5B B3GNT7 TRMT61A DPF2 PACS1 C3orf70 GDAP1L1 KIF21B ENO2 LDLRAD2 SYT2 SLC46A1 PLAGL2 SURF4 KCNB1 FHIP2B RASGEF1B RAB3B ASB11 TMEM129 TMEM86A ZNF618 ATP8A2 ZNF609 TAFA1 SDC1 KDR MOCS1 KHNYN GRIN2B KLHDC3 PDGFRB INSIG1 RTN2 BTN3A2 POLR3H PDE7A BCAM MLLT1 PRICKLE2 PGPEP1 CACNB3 NLK NFATC4 HABP4 TMED9 TGFBR2 MYH11 OVOL1 TET3 C6orf62 ZNF710 LIX1L STAT3 SEMA4A MCRS1 UQCC1 EEIG1 CRTC1 ST3GAL3 EXT1 CHST3 MTFR1L LUZP1 SNX21 JPH4 UBE2Q1 CHKB GRIK3 AKT3 PRELP BTN2A2 TRIM66 PSMF1 KDM5C SRF TRIM8 POU2F1 IKBKE CDC42SE1 TGFBR1 MEX3A SV2C SMAD7 CAPN5 PALM PAN2 SLC23A2 CARHSP1 SLC37A3 B4GALNT1 GNL3L KCNN3 ADAM11 PRR13 DLG5 RIMKLB ADCYAP1R1 PHF1 ONECUT2 NKIRAS2 VPS4A PPP2R2A NME7 DOK6 FGF9 HOXB5 GABRE AREL1 ESRRG TAF5L ANKRD13C VPS53 HEYL USP49 ZNF10 SUMO1 UQCC2 PRR15L P2RY2 PRR3 OCSTAMP CRIM1 RASSF7 LASP1 LSP1 TBC1D16 TXNL1 DLX3 ZNF512B CHURC1
Column: DataSheet1.docx-0-Gene_Symbol

Paper: PMC12894409
